Paper: PMC9428361
Source: Rummagene, which extracts columns of genes from supplementary tables. Genes are given as human symbols even where the study used another organism, and not in the table's order.

Column: tvst-11-8-27.nxml--Unnamed_0
Caption: endothelial cells,43 permitted a direct comparison with our dataset. This comparison is presented in **Table 2**  Expression of Selected Retinal Endothelial Cell Transcripts Under Control (no Treatment) Conditions in This Study and a Comparable RNA-Sequencing Study. Transcripts Are Identified by Gene Name, and Expression is Presented Relative to Ribosomal Protein Lateral Stalk Subunit P0 (RPLP0, ENSG00000089157)Transcript*VWFPECAM1ICAM1VCAM1ALCAMSELECDH5FLT1KDRFLT4TIE1TEKIGF1RFGFR1EGFR
Genes (15): ICAM1, CDH5, EGFR, FGFR1, IGF1R, FLT4, FLT1, SELE, PECAM1, VCAM1, KDR, VWF, ALCAM, TIE1, TEK
